Paper: PMC9153241
Source: Rummagene, which extracts columns of genes from supplementary tables. Genes are given as human symbols even where the study used another organism, and not in the table's order.

Column: 521_2022_Article_7394.nxml--Policy
Caption: interpretability than neural network-based methods. It can be used for some basic analysis. Table **7**  Weights of each policy in the non-time series LASSO trained using data from April 1st, 2020 to March 1st, 2021C1C2C3C4C5C6C7C8H1H2H3H6
Genes (8): C2, C3, C4A, C5, C6, C7, HMX1, RLN2
